Paper: PMC8574709
Source: Rummagene, which extracts columns of genes from supplementary tables. Genes are given as human symbols even where the study used another organism, and not in the table's order.

Column: bbab180.nxml--Priority-driver_Genes_First_Mutation
Caption: ranked genes and molecular mechanisms involved in the disease, by calculating the EdgeBetweenness parameter (**Table 2**)  Top ranked priority genes with their molecular mechanisms and EdgeBetweenness parameter calculated on priority genes. Priority genes that undergo changes at the molecular profile level when we have BRAF-TP53 mutations are reported in the following listEGFRCHEK2PARP1ERBB4P38NPH1-FLT3KITIGF2KAT6APDGFRACHD8SMAD2WNTGSK/APCJAKPDGFRVEGFR
Genes (14): BRAF CDKN2A FGFR2 FGFR3 HRAS KDR MAP2K1 MAPK3 NRAS PDGFRB PIK3CA PRKACA PTK2 TGFB1

Column: bbab180.nxml--Priority-driver_Genes_Second_Mutation
Genes (11): CDKN2A CHEK2 ERBB2 FBXO11 HRAS KAT6A KRAS MAPK14 NEUROG1 PARP1 STK11

Column: bbab180.nxml--Priority-driver_Genes_Combined_Mutation
Genes (12): CHD8 CHEK2 EGFR ERBB4 IGF2 KAT6A KDR KIT PARP1 PDGFRA PDGFRB SMAD2
